Paper: PMC4791218
Source: Rummagene, which extracts columns of genes from supplementary tables. Genes are given as human symbols even where the study used another organism, and not in the table's order.

Column: NIHMS709473-supplement-1.docx-0-Protein_or_lipid_kinase
Caption: tested. Ceramide had no inhibitory effects on kinase activities of PI3KC2β and other PI3Ks (**Supplementary Table 1**)
Genes (11): PI4K2B PIK3C3 PIK3C2G PI4K2A PIP5K1C PIP5K1A PI4KB PIK3C2A PDK1 PIK3C2B PIK3CG
